Source: Rummagene, which extracts columns of genes from supplementary tables. Genes are given as human symbols even where the study used another organism, and not in the table's order.

Genes (11): RPS18 RPS13 RPS15 FAU RPS26 RPS28 RPS29 RPS19 RPS24 RPS23 HTR1E
Column: v1.xml-Table_1-subject

Paper: PMC9296065
